Paper: PMC3979435
Source: Rummagene, which extracts columns of genes from supplementary tables. Genes are given as human symbols even where the study used another organism, and not in the table's order.

Column: v1.xml-Table_I-Unnamed_0
Genes (8): ANPEP, CD34, CD36, MME, NT5E, PTPRC, THY1, VCAM1
